Paper: PMC8971493
Source: Rummagene, which extracts columns of genes from supplementary tables. Genes are given as human symbols even where the study used another organism, and not in the table's order.

Column: 41698_2022_262_MOESM2_ESM.xlsx-Supplementary_Data_4-Unnamed_2
Caption: sequenced small RNAs of 10 purified cell populations sorted to high purity (Supplementary Data **2**)  Supplementary Data
Genes (85): AKT1, AKT2, AKT3, ALK, BATF, BATF2, CD247, CD274, CD28, CD3D, CD3E, CD3G, CD4, CHUK, CSNK2A1, CSNK2A2, CSNK2B, EGF, EGFR, EML4, FOS, HIF1A, HRAS, IFNG, IFNGR1, IFNGR2, IKBKB, JAK1, JAK2, JUN, KRAS, LAT, LCK, MAP2K1, MAP2K2, MAP2K3, MAP2K6, MAP3K3, MAPK1, MAPK11, MAPK12, MAPK13, MAPK14, MAPK3, MTOR, MYD88, NFATC1, NFATC2, NFATC3, NFKB1, NFKBIA, NFKBIB, NFKBIE, NRAS, PDCD1, PIK3CA, PIK3CB, PIK3CD, PIK3R1, PIK3R2, PIK3R3, PLCG1, PPP3CA, PPP3CB, PPP3CC, PPP3R1, PPP3R2, PRKCQ, PTEN, PTPN11, PTPN6, RAF1, RASGRP1, RELA, RPS6KB1, RPS6KB2, STAT1, STAT3, TICAM1, TICAM2, TIRAP, TLR2, TLR4, TRAF6, ZAP70

Column: 41698_2022_262_MOESM2_ESM.xlsx-Supplementary_Data_4-Unnamed_3
Caption: sequenced small RNAs of 10 purified cell populations sorted to high purity (Supplementary Data **2**)  Supplementary Data
Genes (86): AKT1, AKT2, AKT3, ALK, BATF, BATF2, CD247, CD274, CD28, CD3D, CD3E, CD3G, CD4, CHUK, CSNK2A1, CSNK2A2, CSNK2B, EGF, EGFR, EML4, FOS, HIF1A, HRAS, IFNG, IFNGR1, IFNGR2, IKBKB, IKBKG, JAK1, JAK2, JUN, KRAS, LAT, LCK, MAP2K1, MAP2K2, MAP2K3, MAP2K6, MAP3K3, MAPK1, MAPK11, MAPK12, MAPK13, MAPK14, MAPK3, MTOR, MYD88, NFATC1, NFATC2, NFATC3, NFKB1, NFKBIA, NFKBIB, NFKBIE, NRAS, PDCD1, PIK3CA, PIK3CB, PIK3CD, PIK3R1, PIK3R2, PIK3R3, PLCG1, PPP3CA, PPP3CB, PPP3CC, PPP3R1, PPP3R2, PRKCQ, PTEN, PTPN11, PTPN6, RAF1, RASGRP1, RELA, RPS6KB1, RPS6KB2, STAT1, STAT3, TICAM1, TICAM2, TIRAP, TLR2, TLR4, TRAF6, ZAP70
